Paper: PMC8602392 (part 2 of 3)
Gene lists read by software from the paper's tables and supplementary files (Rummagene). Names were converted to human gene symbols, whatever the organism studied; row order is not kept.

Column: mmc3.xlsx-CLUSTER_3-Table_S3_Conserved_cluster_markers_PANTHER_Gene_Ontology_pathways_and_differential_expression_for_each_subpopulation_within_the_Common_Subpopulations
Caption: Supplementary Table S3Conserved cluster markers, PANTHER Gene Ontology pathways and differential expression for each subpopulation within the “Common” population
Genes (1203): AXL, TMBIM6, UQCC2, EFR3B, RPL15, TCEAL4, SERBP1, NPEPPS, TOP1, FXR1, GADD45B, SSR3, EIF3E, LGALS3BP, CSDE1, LAYN, ITGAV, STK24, CALD1, NAA25, MAN2A1, CNPY2, PRDX1, FLNA, FDPS, NDUFAF8, BEX2, DYNLT1, DCBLD2, RPL11, GAPDH, TCEAL8, PDLIM2, DAAM1, COX6A1, PFDN5, PREPL, CXXC5, SETD3, ZKSCAN1, CLIC6, NDUFS5, ATP5F1A, GALNT10, ZNF706, RPL23, MFF, SEM1, UBC, PTK2B, SEC61G, HNRNPU, NSFL1C, RARRES2, FBXO32, ASPH, RGS9, RPS12, LAMP2, LAMTOR2, PTEN, RPL41, HNRNPA0, PYURF, COA4, NANOS1, MRPL52, VTI1B, RPL37, ATP2C1, COX6B1, IER3, AKT2, PAX6, CCNI, KRT18, PABPC4, PKP4, DKK3, SEC62, MGST1, SMC6, CISD1, ZFAND5, LPCAT1, SQSTM1, ENO2, S100A10, SERPINE3, MYL6, PTP4A2, NPFFR1, HES1, ATP5PO, H4C3, LRATD2, TMEM123, ARPC2, EZR, NACA, ARID5B, HOMER2, CLU, YWHAZ, ZNF593, AP2B1, MEST, CYSTM1, MRPS21, SDC2, KMT2E, IGFBP2, MLANA, APP, TMEM14A, MRPL51, TYRP1, HSPD1, CDK2AP2, RBIS, SCAI, RPS17, SON, SLC22A8, RPL38, PRSS33, MRPL33, SRSF6, DMD, ST3GAL5, PPP1CB, AURKAIP1, SSBP3, ARL4A, ENY2, RAB3IP, COX7C, DOCK7, MACROH2A1, PTN, NMRK2, TAX1BP1, CCND2, NDFIP1, COX7A2, LSM5, APLP1, TACC1, DMAC1, TUBA1B, HDLBP, RNASE1, EVL, CALM2, RDH10, HMGB2, RABAC1, SYT1, SELENOW, OTX2, TRMT112, C1S, RDX, FDFT1, NPC2, HERPUD1, HIBADH, SRSF3, NDUFA6, OSBPL1A, EIF3H, SULF1, VMP1, FTH1, RPL9, SCG5, SUCO, RPS26, CCDC80, PPA1, TNNC1, RBM3, PET100, VAPA, UNC13D, TMEM45A, NELL2, HNRNPK, PCP4, PRDX2, POLR2L, ATP5PB, EIF3L, RHOBTB3, LTBP3, NDUFV3, HNRNPA1, NDUFA13, CTSD, NUDT14, PHB1, HNRNPH1, TXN, EEF2, PRAP1, COX8A, ACTB, SOX4, LAPTM4B, ANP32B, DMKN, BSG, NICOL1, EIF4EBP2, ATF4, TMSB10, CD9, SDCBP, CSPG5, RPL6, POMP, RPS29, RPS23, NAP1L4, PTMS, DDX5, PRSS23, CLTA, RPL37A, PABPC1, H2AZ2, SCD, SLIRP, PARK7, SUMO1, TUBB, CYP1B1, GLUL, COX4I1, RPL36AL, BNIP3L, RPL27, MTDH, TMEM160, COLEC12, SLC25A4, ARL6IP1, C1R, ADD3, CD151, UGP2, CRB2, ATP2B2, RPL18A, ITPK1, GNGT1, RPL26, IFTAP, ENPP2, PKM, PAQR4, ATP5F1D, RNF152, TGFB1, HTRA1, ATP5IF1, APOE, NDUFS7, CNN3, RPL35, SUMO2, TMEM230, WDR83OS, FKBP2, PARD6B, HNRNPUL1, NDUFB5, TMEM106C, RAB1A, SNRPD1, NDUFC1, IGFBP7, COXFA4, LIMCH1, PDIA6, DNPH1, COX20, PLAAT3, SNU13, ERF, PRPH, CUTA, PRKX, LUC7L3, CYB5R2, TMED3, TSPO, MANF, SLC16A8, ERH, ABHD14A, UQCC3, FNIP2, UQCRH, GPNMB, DHCR7, KDELR2, TSC22D4, TMEM205, ADM, NONO, LRRC75A, SOD1, HSP90B1, RPLP2, VAT1L, BMP7, HYCC1, CRISPLD1, FTL, FAM13A, COL18A1, ARRDC3, WTAP, NDUFB1, TPT1, RPS24, LBH, SEMA3B, NPM1, HSP90AA1, RNF145, MT-ND3, PSAP, ELOB, MT-ND2, SOX9, EDF1, CYP2W1, TM7SF2, DNAJB9, COX6C, EFEMP1, VKORC1, RPL34, STRIP2, ZNHIT1, ATP6V0E1, HMGA1, PHYHD1, MSMO1, CANX, WBP2, TPRN, PIN1, SPCS1, CFL1, ARL2, RNH1, NDUFA2, RPS15, CIRBP, RAD21, UBE2R2, EIF3M, YPEL5, SH3BGRL3, PSMB3, PSMB1, CAP1, PQBP1, SGK1, APOC1, OSTM1, TRPM3, CCN1, ATOX1, PTPN14, HNRNPC, ATP5MJ, ATP5MC3, BMP4, PSMA2, CDO1, CBX6, AKIRIN1, LAMTOR5, ATP5F1B, ABI2, OBSL1, RPS21, INSR, SLC16A14, CRX, MAGED1, NDUFA11, TMEM91, ESD, RPS15A, RPL32, RBM25, TPGS2, PRDX4, TSHZ2, COA3, TXNDC17, COMMD6, DSTN, SERP1, MT-ND1, TIMM8B, PRNP, SMDT1, RPL27A, PTPMT1, NDUFA5, PTP4A1, PPIB, DESI2, MYEF2, RDH11, GNS, AMD1, RPLP1, CYBRD1, RPS5, SRSF11, MYL9, PFN1, VILL, RPL23A, MRPS6, UQCRQ, COPE, MT-ND4L, BNIP3, ARF4, TSPAN13, SRP9, LSM4, PCCA, STX4, TMEM51, LMNA, TIMP1, CTSB, ATP6V1G1, LDHB, PDLIM1, NOG, GNB3, SRSF9, PLAAT4, MRPL41, ARLN, OAZ1, PPP1CC, TSPAN10, RBMS1, DDT, NBEAL1, TAF7, ALDH1A3, DYNLL2, RPLP0, RPS11, TMEM50B, DCXR, RFTN1, NAP1L1, ALDH9A1, SLC7A5, RAB7A, ACTN4, FHIT, SEC11A, NARS1, MRPL20, MAGED2, NDUFS8, BEX3, MT-ND5, NUCKS1, HDDC2, B4GALT1, AMFR, MT-CO2, SRP19, CSF1R, NCCRP1, EIF1AX, TSPYL1, STC1, PCBD1, ISCU, TM9SF3, CLTB, SSR2, ANXA5, BZW2, ATP5F1E, FAM162A, ATP6V0B, HMOX1, EEF1B2, PTP4A3, APOLD1, LSM3, S100A4, CYCS, ANKRD11, COX5B, CD164, BCO1, TIMP3, NENF, RHOB, PLTP, WWTR1, MT-CYB, PGAM1, PCMTD2, EMC10, BRI3, EGR1, HSPA8, ALDH1A1, HIGD2A, GDI2, WFDC1, CALR, NEDD8, GNAS, NDUFB11, CAPZA1, RLBP1, EIF4A1, GJA1, IFITM2, RPAIN, COPS9, S100A11, TMEM208, S100B, NDUFA1, PGLS, H2AZ1, SIVA1, NTRK2, COL8A1, POLR2K, ATP1B2, FRZB, CSNK1E, AFMID, NAV3, CCT4, TRAPPC1, RASSF3, GADD45GIP1, CHCHD5, DEK, INSIG1, MYL12B, NME4, GDF11, RPL12, OCIAD1, CFDP1, PHPT1, FABP5, PCBP1, CD63, DMBX1, RPL8, RPS3, ELOVL5, EIF4G2, TTR, CDK16, KRT10, TOMM20, KRT19, COX7A2L, TFPI2, BEX1, PRDX5, SCARB1, TAGLN2, MARCKSL1, AP2M1, LRP8, RABGGTB, YWHAB, TRAM1, SLC5A3, COXFA4L2, SLC29A4, IFITM3, RPS27A, CALU, BTF3L4, PLIN2, HCFC1R1, SEZ6L2, SLC6A20, HNRNPA2B1, CST3, SDF2L1, MORF4L1, TUBA1C, TES, ERG28, CAVIN1, BLOC1S6, NUCLEOLIN, DPP7, LMAN2, MARCKS, RBMX, OCIAD2, TUFM, TSC22D1, ZNF106, PLEKHB1, DAPL1, ROMO1, RIN2, LRPAP1, GUK1, BIRC7, HNRNPA3, CPXM2, DPYSL2, TRIM36, SPATS2L, CTSV, DDOST, DUT, TPM4, HMGB1, RPS16, CSTB, TCEAL9, CHRNA3, RACK1, PLD3, RWDD1, SGCD, PSMA7, JUNB, ANAPC16, C1orf122, TTC3, GTF2F2, HMGN3, MRPL55, CXCL12, PPIA, OST4, RPL10, TMEM167A, DENND10, CA9, VEGFA, CDK4, RPL17, RNF7, MT-ND6, SOSTDC1, GEM, IDH1, SMOC2, UQCC5, PTMA, XYLB, TMEM147, SNRPD2, ITGB1, SSR4, SLC23A2, ERLEC1, BCAT1, FOXP1, TUBA1A, KRT8, CD320, MICOS13, FAM161A, SNRPN, KLHDC8B, TMEM151A, PDCD5, PMEL, RPL35A, COX5A, NDUFB3, MORF4L2, METTL9, FBN1, MYLK, TRPM1, PCBP2, SFRP1, ARL6IP4, GPX4, AMOTL2, ITGB8, PLOD2, ESPN, TMEM59, ARID1B, SYNGR1, ABL2, RPL29, FAM107A, IGFBP5, CBX3, PIP4P2, CHID1, BST2, F3, WFIKKN2, VDAC1, RPS18, SLC25A3, TNRC6B, P4HB, SRSF5, TZMP1, NBDY, ENO1, JPT1, PDLIM5, POLR2I, CAMLG, TRAPPC2L, LSM7, GSTA1, PFDN4, TMEM258, SLC16A1, CHMP2A, SUB1, DYNLL1, GOLIM4, RPL7A, SMIM30, DCT, USP11, UBB, DRD4, YIF1A, NOP10, SELENOF, ZC3H15, ACADVL, UQCR11, MT1X, LOXL1, SLC6A13, EIF1B, NDUFAB1, CEBPD, SET, SMS, NAA38, MT-ND4, CXCL14, TPM1, MYH9, STMP1, RPS13, HSBP1L1, MCRIP2, DDX17, PSMB5, ANKRD28, STRAP, OSTC, AP1S2, CHPF, RSL24D1, TMED2, SFRP5, ATP1B1, FOS, CTTN, FABP3, RPL10A, RPS4X, SLC16A3, COX7B, METAP2, SNRPG, EEF1A1, NFIX, SUMF2, DHRS3, CALM3, VDAC2, UBE2D2, TNFRSF14, ALKBH7, SH3BGRL, TCEAL7, ST13, RBM47, RPL13, FLNB, EIF3D, RPS27, PTGES3, SLC25A39, GOT2, B2M, RBBP4, VAMP2, ITPRID2, PDIA3, TKT, PHACTR2, ERMN, FXYD1, NHERF1, RPL14, SARAF, RPL18, SERPINF1, ATP5PF, RPL24, PDPN, H1-10, S100A13, MRPS18A, STOML2, STARD7, MTCL1, CLDN19, MRPL57, UBL5, RAC1, BEST1, KTN1, MFAP2, ARF1, EIF2S3, SDF4, NCOR2, SLC12A2, DHCR24, COX14, CCNO, GAL, SLC25A6, CBX5, SAP18, RPL28, COL9A2, TMSB4X, NFE2L1, PDAP1, MAB21L1, BEX4, SLC6A15, C1GALT1, RPS3A, DUSP4, ZFP36L2, TSPAN3, AQP1, EIF5A, GADD45A, RPL31, QKI, EIF2S2, ABLIM1, UQCR10, MYL12A, GNG11, ATP5MC1, LITAF, PCSK1N, RPL19, TMEM141, RPL36A, DNAJC3, NOP53, JTB, LDHA, RPL30, SELENOP, CTSK, RPL13A, COL4A2, OXA1L, TMCO1, NDUFB4, GSTP1, ZBTB20, SEMA3C, GTF3A, FEZ2, SELENOH, ATP5MK, KIF1A, ACTG1, RPS14, MDH2, MICOS10, PCDH7, SERF2, KDELR1, HINT1, SEC61B, MZT2B, SESN3, PFN2, MYRF, NHP2, ABCB5, AP3S1, PHKG1, CCND1, MRPL14, RGR, HLA-A, MBP, ODC1, PPDPF, TNRC6A, HSP90AB1, RPL39, RPS9, TIMP2, SMARCC1, SYNE2, MT-ATP6, ARPC3, PITPNA, RPS20, PRELID1, RTRAF, PDLIM7, SELENOS, PSMB8, DAD1, NREP, APC, NDUFAF3, MDM4, TBCA, SOD2, ELN, GLO1, RPL7, RPE65, RTN4, GNG5, ATP6V1F, BBLN, TIMM13, CD44, CRYAB, TMEM132A, MITF, MDK, GCSH, SORBS2, CALM1, NDUFC2, BTF3, FLOT1, ADAD2, PEBP1, PLXNB2, CTNNAL1, ASAH1, PRRC2B, CDH2, LGALS1, SAT1, TMA7, RPS8, BTG1, RPS19, ANAPC11, UXT, HLA-B, ATP5MF, EMP3, NPW, STC2, RPS7, CTNNB1, PLD5, TIMM10, CDKN1C, HSPE1, TECR, MAP1B, RPL22, COX17, PLAC9, RPL3, MYDGF, EIF1, OPCML, ATP5MG, ITM2B, TMEM256, TMEM14B, TMEM98, LEPROTL1, CHCHD2, PSMA1, ID2, CSRP2, CAMTA1, TYR, CPEB4, C1QBP, GSN, HIF1A, HMGN2, TCF25, CCDC85B, RHOC, PCDH9, NDUFB9, FOLR1, N4BP2L2, MRPL34, CTBS, FKBP1A, RDH5, RPS28, HMGN1, TRA2B, GPX3, RPL36, RBX1, GULP1, YIPF3, SLC25A5, RPS27L, POLR2F, RPL21, H2AC25, WFDC2, SPINT2, SNRPE, NDUFB7, PRDX6, UCHL1, NDUFB10, ATP5PD, VIM, ANXA2, HSBP1, CCDC28B, TANC2, ACTN1, TTLL4, ERGIC3, STMN1, SERPINB9, TUBB4B, HSPB1, SEC11C, RPS25, RPL5, UBE2D3, C11orf58, ANKRD37, MT2A, SLC2A1, PRXL2A, DSP, YBX1, CSKMT, MPST, KIF22, TPI1, ETFB, SLC39A12, ARPC5, PTGDS, MT-CO1, PNKD, RPL22L1, ABHD2, RTN3, NDUFB8, RCN2, CRIM1, H3-3B, PCBP4, ABRAXAS1, PRDX3, RPL4, TXNL4A, RPS10, ETS2, SHISA5, SRP14, HLA-C, HSPA5, GAP43, UACA, TOMM7, LHFPL6, TPM2, CNIH1, SGK3, EIF5B, BANF1, UPK3B, GRN, ARPC1B, UBA52, GOLGA4, PSMB6, EEF1D, HMGCS1, ZFP36L1, TMED4, SLC3A2, ABCC5, INPP5K, RHOA, GTF2H5, ACTA2, MIF, TPP1, NDUFB2, GGA2, ARPP19, UQCRB, DBI, FADS1, FZD3, SNRPF, ARHGAP5, TSKU, RPS2, TRIR, PUF60, PABPN1, NME1, STT3B, CYP27A1, IFI27L2, LTAP1, EIF4B, FSTL1, RPSA, TPD52L1, ATP5MC2, DDX21, RPS6, SOX11, TMED10, WSB1, LIPG, EIF3K, C19orf53, ITM2C, FIS1, RAN, ATP5ME, PDIA4, LAMTOR4, RAMP1, CKS1B, EPAS1, H3-3A, SLIT3, NEDD4L, FAU, HP1BP3, MT-CO3, HSD17B2, CHCHD10, IDI1, SPARC, SKP1, COTL1, SMIM26, SRM, EIF3F, LAGE3, GTF2I, ADAM9, ZBED11, SQLE, NDUFA3, TMEM219, FMNL2, BRK1, HNRNPDL, SSR1, ANXA1

Column: mmc3.xlsx-CLUSTER_4-Table_S3_Conserved_cluster_markers_PANTHER_Gene_Ontology_pathways_and_differential_expression_for_each_subpopulation_within_the_Common_Subpopulations
Caption: Supplementary Table S3Conserved cluster markers, PANTHER Gene Ontology pathways and differential expression for each subpopulation within the “Common” population
Genes (1389): FAM162A, STARD7, SUMF2, CKS1B, PPA1, ANXA2, SOX9, TES, AFDN, FKBP3, HSPB7, ANXA1, TANC2, PAX6, SPOCK1, RANBP1, APLP2, SRSF5, ELOC, ARID4B, PALLD, GTF3A, CD164, GSN, GTF2A2, CYB5D2, DDR2, RPL12, NEDD4L, TRPM3, ACTA2, MT2A, CDKN1C, LRP8, RBMS1, ODC1, BNIP3, BCAP31, SAT2, VCP, APP, RPL26L1, DEF8, CLDN19, BPTF, ALDOA, SF3B6, MTDH, EFNA5, GGA2, ERF, RPS7, GNAS, TCEAL7, RRBP1, SNTB2, SLC7A5, ATP5F1D, TRAPPC1, NDUFA3, GEM, CTSD, GPX3, ANP32B, NDUFB1, MICOS10, SEC11C, SMAP1, BEX2, NRBP2, SUMO2, DIPK2A, C12orf57, WFDC1, GSTA1, COL4A1, NDUFB10, RPS14, PLCD3, LRRFIP1, CXXC5, ADM, PPP1CA, SQLE, RNF7, TXN, TMEM37, FDFT1, CNBP, SELENOF, CALM2, LSM10, PLXNB2, CRISPLD1, RPS2, CD24, MLEC, ACAP1, TMEM160, RPS28, PIH1D1, SMOC2, CNOT7, MTCH2, CAPZA1, SDCBP, LIMCH1, RPL18, TACC1, GTF2H5, HSPB1, ARHGEF3, RDH10, RPS12, TOMM22, KIF21A, DSTN, COX7A2L, SYMPK, CAP1, MT-ND6, GAL, UQCRQ, GRN, TPRN, RAB1A, GADD45B, STK26, MRPS7, CRIM1, PPIA, TBCA, TCEAL8, CLIC6, MT-ND2, ATP6V0B, RTF1, FOLR1, UBAP1L, STK24, DUT, GNG11, ZFAND5, ANTXR1, ZMAT3, FUS, ARL6IP1, SLC23A2, MYO10, RPL8, SGK1, NSFL1C, MACF1, GNG5, GNS, ZCRB1, LAMA5, MMP14, BLOC1S6, RALBP1, COL11A1, CANX, PAWR, FLNA, RPL38, TSC22D1, ZBTB44, SCG5, ENO2, DOCK7, SELENOT, INSIG1, ID1, SRP14, COA3, EEF1A1, KIF1A, SLC4A4, NDUFAF8, VAT1, INSR, GTF3C6, DYNLT1, NDUFB11, SET, MYL12A, PABPN1, PFN1, PGK1, MT1X, AP2S1, RPLP2, RPL23, PPP4C, HLA-A, YWHAB, CCND1, DNAJC3, NDRG1, CKS2, BMP4, TMEM248, HNRNPUL1, NAA38, RPL29, RDH11, ZNF706, TMEM51, YBX1, PDLIM1, CCDC14, LDHA, SYF2, CALD1, SEC11A, TTR, HSP90B1, PCCA, ITGB8, COX7B, SNRPB2, OTX2, SLC16A8, UBB, YWHAQ, ARPC2, CD151, MRPL41, TPM4, VCL, NUCLEOLIN, PABPC4, SCD, APEX1, PLK2, CALM1, LMO4, EIF1AX, GULP1, S100A16, COX14, CAMTA1, JTB, PXMP2, LAYN, RAB38, LSM7, AP2B1, PTGDS, DAAM1, DARS1, RPS15, ABCA2, RPS15A, CCNI, HIKESHI, ARPC3, KRT18, FSTL1, CBX6, DUSP4, PRNP, OCIAD2, ATP5MC2, ACTN4, EI24, TMSB10, RPS18, DCTN2, CHCHD2, TJP1, SLC7A8, DSP, MYL9, VIM, CDK6, SRP19, S100A11, SFRP1, CDO1, DDX17, SYT1, TPT1, HNRNPH1, STK38L, NECTIN2, TMEM164, TLN1, COX6C, CTSH, LHFPL6, ACTB, SEM1, PKIG, RAB11FIP1, UBA1, NDUFA5, TADA3, TPI1, PGAM1, DNAJC1, PCSK1N, SLC3A2, COX7C, COX7A2, EFR3B, RPS3, DAB2, MALSU1, CCDC28B, TIMM8B, DMAC1, DGUOK, TSPAN13, ZFP36L2, NDUFC1, ERCC1, LAPTM4B, METAP2, FAM177A1, PTMS, DAAM2, ITGB1, HNRNPA3, SNX3, AHNAK2, CISD1, ATP5F1A, HTRA1, TMEM59, TAGLN2, TPM1, ELOB, CTBS, CRTAP, CPXM2, TMEM14C, UGP2, ST13, SCP2, HSPA5, PSMA7, SYNE2, COXFA4, CCSER2, TCEAL4, NUCKS1, RPL5, NUTF2, SMIM12, NOTCH2, RPL13, TMBIM6, NDUFA8, NDUFC2, PSMD10, IGFBP5, NR2F2, ZNF106, MYO1C, PALM, GNB2, ATP1B1, B4GALT1, EFEMP1, MICOS13, TOP1, SKP1, DEK, TNNC1, AP1M2, RPL36A, RPL18A, TUBA1C, BRI3, HNRNPA0, NDUFA13, RPL35, ID3, RPL27A, SH3KBP1, PNRC1, SPON2, CNIH1, ZNHIT1, DMKN, SSR4, TIMP1, ARHGDIA, SLC25A5, BCL7C, SRSF9, MARCKS, ALDH9A1, LAMTOR5, UBE2S, HMGN1, NUDT4, NQO1, PDLIM7, IFITM3, CETN2, CYB5R3, ATP1B3, CDC42EP1, SARAF, NR2F1, UNC13D, ATP6V1F, ARL6IP5, ABHD2, RPS20, PSMB5, DMBX1, RPL34, PFDN2, DHX29, MT-ND1, MRPL20, FSCN1, TMEM132A, APC, PMEPA1, ZFAND6, SMARCA4, PPIB, CD99, F2R, HDDC2, ST3GAL5, KTN1, MRPS6, COXFA4L2, AURKAIP1, RAB13, EIF2S3, SPARC, PHPT1, UQCR11, TMEM165, MAP1B, KDELR1, PKP4, DDAH2, CD44, H2AZ2, PPDPF, CD63, CRB2, FOS, PEBP1, UBE2E3, COL18A1, CDK4, GNB1, FDPS, AP2M1, MARCKSL1, PRRC2C, COX6A1, PNPLA8, NDUFS6, HIGD2A, MRPL14, LRP10, RPS6, RBMX, SLC22A8, RGR, PPP1R14B, HSPA4, IFI27L2, DHCR24, CTNNB1, OSTC, PTN, ILK, PBRM1, CDC42, PLTP, BRK1, VILL, H2AC25, NDUFB2, BMP7, BEST1, RPS8, CISD2, ATP6V1G1, MACROH2A1, UBA52, RALY, FIS1, SPATS2L, MZT2B, RBBP4, APOE, RPL17, CCDC80, COX17, SLC16A3, LSM14A, MDH2, EIF5B, WDR1, CYSTM1, SMIM26, ACP6, RPL7A, BHLHE40, TUBB, CLSTN2, MRPS10, LITAF, RASSF8, HMGN2, JUNB, TSPO, SH3BGRL, SDF2L1, PTK2B, GAPDH, GSTP1, PDLIM5, PBX1, PRR13, CTDNEP1, SULF1, TUBB4A, RBPMS, EIF3L, CAV2, STRIP2, TNRC6B, PNRC2, RPS21, FEZ2, CSRP2, RPL31, RAC1, DUSP1, OBSL1, S100A4, PSMA1, PRDX5, HM13, RPL24, ATP13A3, BRD3, NUPR1, ASPHD1, H3-3B, COTL1, RHOBTB3, FKBP1A, NDUFA1, TKT, RPL21, DGCR6L, MORF4L1, SRP72, STOML2, PTEN, SRSF7, GLS, MYH10, DDX21, HSPA8, PAPOLA, SMCO4, EIF3K, COPRS, TMEM91, RBP1, RPL22, EIF3J, RPL13A, ABLIM1, PPM1B, CNKSR2, HSP90AA1, RPL27, AXL, RNH1, SNF8, CLU, NOP10, HIF1A, RPS3A, HDAC2, MXRA7, HNRNPA1, RNF145, STRAP, COL4A2, S100A13, EGR1, GSTM3, RPL28, CCNO, CKB, ATP5IF1, COL6A1, NDUFB5, LBH, PA2G4, CELF1, LY6E, SSR3, SOSTDC1, SPG21, TUFM, BID, NDUFA11, SYNGR2, DAPL1, NPW, CNN3, SNRPN, RABEP1, MMADHC, GNG12, LMNA, GLUL, PPIC, ALDH1B1, TSPYL1, EIF5A, LPCAT1, RND3, COMMD1, PSAP, SOD1, CRYAB, COL8A1, ALDH1A1, RPL36, RTL8C, OLA1, ARID5B, UBXN1, NMRK2, YWHAE, ADD3, UFC1, IPO5, ARPC1B, CYP2W1, THRAP3, ATP5MC1, CHCHD10, IGFBP2, MT-ND5, VMP1, RPS10, GTF2I, CIAO2B, MYH9, ACAT1, CALR, JPT1, TTC3, LGALS1, POLR2I, OC90, POLR1D, BIRC7, MORF4L2, TPP1, NEDD8, CDH2, TMED9, COL9A2, SUB1, MCL1, PTP4A3, GDE1, EIF4A1, SPTBN1, RPL32, STC2, NFIB, DBI, PITPNA, EIF4H, CIB1, CNN2, UBC, PLD3, TMEM98, ITM2B, CLTB, HINT1, H3-3A, ID2, TBCB, CCT3, BCL2L1, MRPS18A, HOMER3, LAPTM4A, SLC16A1, RDX, POLR2L, SERPINE3, SLC2A1, LOXL1, CTTN, RAB34, MYL6, SMC6, C19orf53, PCBP4, ISCU, PSMB3, NDUFB9, TIMP3, TMEM14A, TSTD1, EPAS1, DNAJC15, CTNNA1, SNRPD2, PTPMT1, HLA-C, WSB1, RPSA, CHLSN, MAGED1, TXNDC17, MAP4, SDC2, CELF2, DYNLL1, ZNF580, C5orf24, PRXL2A, EEF1D, PFDN5, CTSV, SEC14L2, GPNMB, PHACTR2, TMSB4X, RABAC1, MAP1LC3A, ASPH, DNAJB9, SMS, OST4, AMFR, CAVIN1, CALU, RPS26, LAMTOR4, RPRM, EIF1B, PCBP1, UPF3A, LSM1, PSMD7, CYBA, PDPN, RLBP1, HMGB2, PTPA, EIF3E, FRZB, PTP4A2, KPNA2, GOLGA7, TGIF1, ZFP36L1, MIF, RPS23, C1orf56, RPS27A, DPP7, LSM8, PDIA4, NSD3, FOXP1, WFIKKN2, CYP1B1, RARRES2, MEIS2, SERPINF1, TPD52L1, CUEDC2, MT-ND4L, NEU1, RPS24, NAP1L1, ATP5F1E, OPTN, ZFHX4, DCT, CRX, TAX1BP3, COX6B1, ITGA3, LHX2, TMCO1, SLC16A14, B3GNT2, CUTA, PLIN2, HNRNPDL, MYRIP, CHP1, TTLL4, HES1, AHNAK, PRELID1, SMIM30, CAP2, EIF3A, RWDD1, CCDC51, KIF22, EXT1, PCP4, TRIR, NPC2, PIN1, COX5B, PSMB1, HSP90AB1, ATP5MK, TECR, POMP, ARL5A, NME1, SNRPF, SSR2, RPS4X, LIPG, EDF1, CKAP4, TXNRD1, ARL4A, RPL7, TMEM141, PRDX4, SRSF2, APLP1, HERC2, PRMT2, CBX1, COMMD6, BAG1, HMGN3, EIF3D, MFGE8, HNRNPR, PDCD4, SRGAP1, INPP5K, RGS9, PRDX6, COX8A, ATP1A1, LAMTOR1, CSDE1, PABPC1, TCEAL1, COLEC12, CAPNS1, HMOX1, NPM1, KLF5, NDUFS5, SOX4, NAA25, CIRBP, TMEM9B, MT-CO1, CD81, EID1, PLOD2, PRSS33, DYNC1H1, MPC2, FAM107A, PXDN, RPL4, MFF, RPL3, ELN, MESD, CCN1, FMR1, BNIP3L, CACUL1, EIF4B, PSMB8, SMDT1, ENPP2, MSMO1, SNRPC, PODXL, C1S, IGF2BP3, COX5A, MRPL27, ATP5MJ, HLA-B, CCND2, TRIM36, VEGFA, MT-ATP6, SH3BGRL3, NANOS1, ALDH1A3, UQCRB, USF2, CYP27A1, RPL14, SAT1, EIF3H, ARRDC3, GALNT10, FABP5, UQCR10, HERPUD1, ITGB1BP1, GRHPR, ZYX, NDN, KRT10, PPM1G, GAP43, PPP1CC, NREP, FAM229B, NBDY, PCBP2, SORBS2, SPAG4, CDV3, ANAPC16, NICOL1, RHEB, NMT1, SNRPB, TMA7, KIF1C, G3BP1, MGST3, ASAH1, SERPINH1, RPL26, PRKAG2, NDUFB3, RBM47, MMP24OS, MIEN1, GJA1, FIBP, TMEM219, LAMC1, PRDX1, TIMP2, MANBAL, B2M, RPL10A, TMEM256, PRTG, PTPN14, POLD2, PKM, SLC6A13, RAI14, RDH5, OSBPL1A, NPFFR1, EIF2S2, CDK16, DBP, CALM3, TALDO1, SLC25A3, XYLB, EIF2AK4, DDAH1, ACTG1, PTP4A1, CXADR, MT-ND4, SNRPD1, TFPI2, ITGAE, HOMER2, TYR, HMGA1, WFDC2, LPP, ZNF428, TMED10, DCBLD2, HMGCS1, ENAH, CFL1, UCP2, ANXA3, AGTRAP, DMD, PARK7, ACTN1, SPNS2, HNRNPC, USP9X, CCNG1, RPS19, MRPS28, CAMLG, TMED4, GPX4, RPL35A, TUBB6, TLE4, PDAP1, CLIC4, SYAP1, TPM2, ADI1, MRPS16, HIBADH, CSKMT, IER3, NDUFB7, ENO1, RPL19, MARVELD1, NDUFAF3, SLC4A2, DHRS3, RPS9, ACADVL, SOD2, SVIP, BTG2, GPI, DYNLRB1, METTL9, SFRP5, DDT, H4C3, SLC25A6, METRN, ETFB, RNF181, BCAM, RACK1, VPS28, MAB21L1, RPLP0, MYDGF, OPCML, UQCRH, ATRX, HSBP1, SERF2, NDUFS7, ZNF207, RBX1, F3, BSG, NELL2, MRPL52, RPL36AL, GOLGA4, TCEAL9, RPL10, GTF2F2, MEST, RPL37A, CEBPB, PTOV1, H1-10, UQCC5, ARHGAP1, MTPN, PSMA2, SLC29A4, RPLP1, SUMO1, CHD4, CA9, EIF3G, PFDN1, CLTA, HNRNPAB, ACP5, PDXK, ROMO1, PTMA, RPS13, GNGT1, HSF4, HMG20B, GNB3, RPL30, HSD17B2, H1-0, CPEB4, ATP5F1B, RPS25, TAGLN, FBXO32, MANF, GADD45A, LAGE3, H2AZ1, PIN4, NOP53, IDI1, MYL12B, UCHL1, ARL6IP4, PIGP, RAN, SRSF6, TTC1, SLC6A20, RPS11, CNPY2, UBE2E2, SRP9, RPL39, ATOX1, FAM13A, MITF, MZT2A, IFITM2, FSTL3, TOMM7, CAPN2, PDLIM2, SELENOW, LRPAP1, UBE2D2, FXYD1, EIF1, HMGB3, PFN2, GUK1, KLHL5, EEF2, RHOC, EIF4A2, HSPD1, MSN, FBN2, MRPS21, ECHDC1, CAST, SLBP, RPL6, LRATD2, ANKRD37, CYB5B, CDKN2A, REXO2, FAU, SH3BP5, RPS5, TMEM123, PCDH7, TYRP1, FBN1, SELENOP, ARLN, LARP7, STON2, LEPROTL1, TAF10, RHOA, ESD, PPP1CB, DDX46, PLEKHB1, PCMT1, BCAT1, EEF1B2, ANXA11, TMED2, STMN1, HACD1, SLC39A12, FLNB, PGRMC1, RPL15, FAT1, ATP5F1C, TAX1BP1, RNPS1, HNRNPA2B1, C12orf75, KRT19, ERMN, P4HB, MT-ND3, PSMA4, SLC75A1, BEX3, FAM161A, FCGRT, STMP1, EFEMP2, YWHAZ, FGFR1, SHISA5, GPR143, PDGFRB, MGST1, ATP5MG, TRMT112, RPL9, FAAP20, MYLK, FTL, ENY2, PSMC3, NAV2, PSMB6, HNRNPK, BAX, BBLN, HIGD1A, GOLGB1, GIPC1, MDK, TMTC1, S100A10, RPL37, NOG, BLOC1S1, HSPE1, ATP5PF, PLAAT3, NFIC, ITM2C, STC1, COPS9, AP1S2, C19orf33, OAZ2, APOC1, RPE65, KLHDC8B, MFAP4, ANAPC13, MLLT11, AKAP9, IVNS1ABP, IGFBP7, ATP1B2, SESN3, TMEM50A, TUBA1A, NOL3, SRSF10, ISYNA1, ADRM1, REX1BD, RPS17, WWC2, SIX3, TMEM205, AQP1, UBE2I, NME4, WBP2, MAN2A1, AHSA1, BANF1, TSC22D4, HMGB1, CSTB, SLC40A1, CST3, RSL1D1, MLF2, MIDN, SLC25A4, TSC22D3, KDELR2, JUN, CCT2, PLAC9, AJUBA, ESPN, SRI, RPL22L1, BTF3, ATP2B2, TXNL4A, EIF4G2, NHP2, LEPROT, BASP1, ARPC5, CRIP2, MPST, EMP2, PHB2, RPL23A, LTBP1, TRIP6, MRPL33, HCFC1R1, CCT7, MAGED2, ARF1, RAB5C, SNRPE, DENR, GPC1, CDC26, VAMP2, ZBTB20, ADAD2, RTN4, PTTG1IP, RPL11, AKIRIN1, UBE2D3, SIRAL2, NBEA, DKK3, SRRM2, TUBB4B, DNAJB6, EMC6, AP3D1, SMPX, SEZ6L2, CHMP3, PSMD14, TMEM117, COX20, RPS27, ERP29, TNFRSF12A, C1GALT1, ITGAV, MT1E, ERGIC3, PMEL, COPE, POLR2F, UBE2N, CTNNAL1, BEX1, RAB27A, RPS29, ALDH3B1, PGAM2, CCN2, TUBA1B, COX4I1, EIF3F, ENSA, MTHFD2L, FHIT, PLP2, TMEM258, SSNA1, UBL5, AMOTL2, SPAG7, COL9A3, NCCRP1, TMED3, MTCL1, LGALS3BP, NACA, CBX3, DDX5, BCO1, MT-CO3, SEC61B, MT-CYB, SELENOM, AGRN, ANKRD28, RPS16, RNASE1

Column: mmc3.xlsx-CLUSTER_5-Table_S3_Conserved_cluster_markers_PANTHER_Gene_Ontology_pathways_and_differential_expression_for_each_subpopulation_within_the_Common_Subpopulations
Caption: Supplementary Table S3Conserved cluster markers, PANTHER Gene Ontology pathways and differential expression for each subpopulation within the “Common” population
Genes (897): CHRNA3, RPS19, KIF22, HMGN2, EMP2, RPS2, CTTN, CLIC6, COX17, SIGIRR, ST13, SDC2, ACTB, TMEM167A, OXA1L, BEX3, SNX3, SNRPF, RPL26, PDLIM7, TYR, TMED10, PSMA7, S100A11, HMGN1, EIF3H, RPL27, COX5A, LGALS1, C12orf57, EEF1B2, IDI1, HINT1, TIMP3, ATP5ME, COX8A, ALKBH5, ALKBH7, CHLSN, SMIM7, HSBP1, SRRM1, FBN1, ARMC9, OPCML, RHOBTB3, NDUFB11, CTNNAL1, RPL36A, APOC1, RPL41, ATP5MC3, UBL5, DNAJC3, IGFBP2, ELOB, SEC62, MARCKS, ARLN, RPL3, RPS8, EIF3D, AURKAIP1, REV3L, CFDP1, GPM6A, PCP4, SMC6, RPL13, MT-ATP6, SUMF2, PCNP, NDUFA5, LBH, EIF3L, H2AZ2, RAB11A, MMP14, PLTP, FTH1, NDUFB10, CST3, MT2A, NPW, MMP24OS, TMEM141, ABL2, CALM2, SDF4, RPL39, TRIM36, PSMB5, EIF2S3, ZNF593, BST2, TNRC6B, NDUFB5, H4C3, SEC61B, MT-ND2, RPS9, CNIH1, ID2, MRPS15, SLC29A4, RBMX, CD81, UBE2R2, MTDH, TMEM91, PHKG1, NPM1, RPL35, RPS4X, MAP1B, NUCKS1, COPS9, OAZ1, MSMO1, SOX4, SOD2, MITF, ANXA2, ENO2, MYL6B, NDUFA8, GJA1, GNAS, TACC1, HNRNPR, PTEN, ANAPC16, RPS7, ANP32B, CDKN1C, TPI1, IGFBP7, EFEMP1, MORF4L1, ARPC2, RLBP1, PTGDS, FABP5, RPL14, TMEM147, PIN4, CTSH, CSRP2, RNF5, FXYD1, GADD45A, NPC2, ITGB1, TMEM98, NDUFA1, PRDX2, ATP5MG, PABPC1, RBP1, CBX5, TPRN, CD151, SERPINE2, TRMT112, GPX4, CITED2, CHPF, TYRP1, ACTN4, UQCR11, CALM3, SRP19, SDF2L1, RPL30, NAP1L1, NDUFA2, AP1S2, SETD3, ELN, KTN1, SNRPG, NDUFS4, BZW2, AMOTL2, GDF11, CTSD, GTF2A2, EFR3B, RNF13, CRIM1, COX14, CD63, MRPL33, CCND2, YWHAE, PNKD, ATP5IF1, DSTN, ARL6IP1, BEST1, TM7SF2, RPL11, ARL4A, UXT, GADD45B, CSNK1E, EIF4B, GABARAPL2, LSM5, LOXL1, PPP1CB, BNIP3L, MFF, HNRNPA3, SARAF, POLR2K, LAMTOR4, DPP7, COXFA4, S100A10, CKS1B, EZR, CBX6, CFL1, APRT, C1S, RPS5, RPS26, ABCA2, UBE2B, GPNMB, COX6B1, CCNI, VDAC2, TIMP1, RAN, LEPROT, RPL31, FBXO32, SRSF5, ELOC, TFPI2, ODC1, HNRNPA2B1, TUBA1B, EIF4A2, FTL, IVNS1ABP, SSR1, TSPAN10, SAT2, ATP5MC2, RPL8, RPS13, IGFBP5, MYH9, RPS24, VMP1, UQCRH, CALM1, FOXO3, AP2M1, SCARB1, GHITM, HSP90AB1, MT-CO3, SPNS2, ST3GAL4, SEZ6L2, RPS27L, ATP5F1E, TMSB10, RNF181, CPEB4, VIM, CCDC28B, CTNNB1, RPL6, ZFP36L2, ERH, TCEAL8, RPL5, ARRDC3, WDR83OS, RPS10, RPL18A, TCEAL4, NUDC, MRFAP1, DPM3, SLC16A1, CD164, CHCHD10, SKP1, BACE2, TMEM132A, RPL29, TTR, ITGAV, SMS, TXN, SQLE, RPL22, NR2F1, SAT1, ALDH1A3, GEM, GPI, TMEM258, CSKMT, OST4, CRISPLD1, ACTN1, HLA-C, TMEM256, ATP5F1A, HSPA8, GUK1, LSM7, PET100, LTAP1, RPL23, RPS18, FZD3, UBA52, PRNP, CD44, COL8A1, NCKAP1, RPL35A, DEK, COX5B, HP1BP3, CUTA, CALR, JPT1, CHMP4A, NDUFAF8, RGR, BMP7, USP11, CHCHD2, FAM161A, ARID5B, FADS1, PRSS23, CAP1, VKORC1, RPL12, CDH2, UBXN1, SPARC, TCEAL9, RARRES2, POLR2L, NDUFB3, MEST, TUBA1C, RPS17, HIF1A, ZNF706, LAYN, PRDX5, UQCRQ, COXFA4L2, ANKRD37, DHCR7, ANAPC11, TKT, INPP5K, RPS21, EIF1, STMN1, RNF7, FAM162A, YY1, ESD, COX7C, MNAT1, H2AZ1, AQP1, TMEM230, SELENOK, RPS6, FRZB, EEF1A1, CRTAP, TIMM8B, SMARCA1, ADD3, RBX1, PPIB, FHIT, YBX1, EIF3A, CSTB, MT-CYB, RPL28, TMEM106C, MYL9, UBB, NOG, SLC25A6, NUPR1, FKBP2, DOCK7, NUCLEOLIN, ATP5PO, MRPS18C, IL13RA2, GSTA4, BMP4, MT1X, RPS14, FKBP1A, CHID1, CRYAB, H1-0, SNRPN, PCSK1N, FMNL2, ATP5F1B, SLC25A3, MRPS33, BUD31, TTLL4, GLUL, HNRNPA1, DDOST, EIF5A, ATP5MJ, EGR1, RWDD1, TMSB4X, HSP90AA1, FLNA, MANF, ARPC1A, TMEM245, TOMM7, PDIA4, BRI3, CRX, ENPP2, CCN1, TPGS1, MYL12B, EIF3K, UQCRFS1, DYNLT1, COX7A2, PSAP, RPL36, STK24, PDLIM5, PHLDA1, ARPP19, SET, HMGB1, SSR4, VAMP2, NDUFB4, SFPQ, RBM3, ERMN, PSMA1, CIRBP, SUB1, ZFAND5, EEF1D, HLA-B, EID1, TCEAL3, HES1, MAN2A1, SEC11A, FOS, NDFIP1, RPS3, HMGA1, CCDC85B, OCIAD2, VDAC1, PEBP1, WSB1, RPL15, MT-CO1, MT-ND5, SOSTDC1, HNRNPA0, SDCBP, RPS23, PTGES3, RPE65, TMED5, SUMO2, PSMB1, RBM47, PCDH7, C1R, UGP2, RPL9, H3-3A, ATP6V1F, TPM2, EIF4G2, CCDC80, COMMD6, QKI, TUBB4B, ABLIM1, LAPTM4A, RPL24, TPT1, CRPPA, SMIM30, RPS15A, CNN3, SYT1, P4HA1, SLC25A5, PMEL, CTSV, HTRA1, SCOC, TMEM160, DYNLL1, RPS28, HMGN3, PRDX3, POLR2H, ATP5PF, TECR, FAU, PTMS, SELENOW, POLR2J, PGK1, ATP6V0B, SSNA1, BEX1, SERBP1, CLTB, MZT2B, TSC22D4, PFDN5, SELENOP, SLC6A20, ANKRD28, NHERF1, RPLP1, SPRING1, CAMLG, UQCR10, DBI, GAPDH, CXADR, COX7A2L, RPS20, COTL1, AXL, FSTL1, BEX2, SLC2A1, HLA-A, RAD23A, SOD1, RPL23A, APC, GRN, PTN, COX6C, GAL, ANXA5, CYP1B1, LSM3, SPCS1, RPS11, SPATS2L, MT-ND1, MGST1, RPS15, EIF3E, SMIM26, RNMT, COA3, GAP43, NDUFB2, NOP53, PCBP1, RPL13A, BLOC1S1, LHFPL6, MRPS6, SCD, TMEM59, PDIA3, ESPN, SPG21, PDCD6, MT-ND4, NDUFA11, MT-ND6, B4GALT1, APOE, NEDD8, GSTP1, ADM, YWHAZ, CALD1, BSG, HNRNPH1, RPS25, RPL34, BTF3, N4BP2L2, HDLBP, BCAT1, HSPA5, MT-ND3, CYC1, LMO4, HNRNPK, OCIAD1, JTB, HCFC1R1, RPS27, ERF, RPL10, PAIP2, TPM4, FAM107A, RPL7A, AP2S1, CLTA, GNB3, HMGB2, RAC1, MZT2A, SNRPD2, ARPC1B, CCND1, NDUFS6, DCBLD2, RPL17, INSR, RPS29, RPL37, TMA7, C19orf53, HSD17B2, LSM4, RBMS1, RPL37A, DCT, MRPS28, ZNF292, ZNF106, HMOX1, WFDC1, CHURC1, RPL32, RPS16, RAB38, SCG5, TSPYL1, PCCA, EDF1, TMBIM6, IDH1, LPCAT1, UQCRB, PSMA2, CCDC59, DPYSL2, SQSTM1, TSC22D1, PABPN1, CAVIN1, ASAH1, RPL7, ATOX1, SON, PRDX1, GNGT1, IER3, EIF1B, SH3BGRL3, UFC1, RPL18, RPL4, PLAC9, PRTG, PLD3, RBIS, SNU13, HNRNPUL1, COX6A1, SFRP1, PFN1, HNRNPC, LTBP1, TIMM13, RPL10A, DNAJB9, SLC23A2, MDK, CCNO, SERPING1, DUSP4, DDR2, METAP2, GSN, EIF5B, ALDOA, GNG11, LDHB, SERF2, TSPO, TXNDC17, BBLN, RPLP2, BTG1, PHPT1, SSBP1, ERGIC3, NDUFA3, DUT, CDC42, SORBS2, LIMCH1, MYL12A, PRDX4, ABHD14A, ATP6V1G1, SEM1, CTSB, CAPZA1, NDUFB1, DAPL1, RPS3A, A1BG, CXCL14, ALDH1A1, SRSF6, CLU, SULF1, COX4I1, DNAJC19, TPM1, TUBB, UQCC2, PCBP2, H1-10, RPSA, AHCYL1, FDFT1, PLIN2, LMNA, BNIP3, MAB21L1, ATP5PB, UPK3B, DDIT4, PRRC2B, PRSS33, KRT8, SMOC2, CYP2W1, C1orf122, CANX, H3-3B, MAGED2, HNRNPDL, ARPC5, LEPROTL1, NCCRP1, MARCKSL1, ARL6IP4, SSR2, RACK1, MT-ND4L, ATP5MF, TPD52L1, DAZAP2, NDUFS5, RPS27A, SPON2, YBX3, METTL9, STC1, STARD7, TMEM219, VEGFA, RHOA, AKIRIN1, HERPUD1, LAPTM4B, SFRP5, ITM2B, RPL38, TTC3, ZFP36L1, PIP4P2, TAX1BP1, GALNT1, SCAND1, RPL27A, DDX17, DAAM1, NELL2, S100B, CEBPD, CKB, RPS12, UBC, RPL22L1, EEF2, PTP4A1, GNG5, GTF3A, ATRAID, DHRS3, HSPE1, MIF, H2AC25, RTRAF, HACD1, EIF4A1, KRT18, S100A13, TPGS2, WFIKKN2, MYL6, CHMP2A, SRRM2, LDHA, EIF3F, SLC7A8, HSP90B1, SERPINF1, PNISR, TRPM3, MRPL51, PTMA, KRT19, RPLP0, TIMP2, RPL19, HOMER2, ATP6V0E1, POLR1D, TUBA1A, NDUFC1, SESN3, HSPB1, PAX6, TBCA, UACA, CAMTA1, ACTG1, ARMC10, NDUFAF3, CA9, UNC13D, PKM, TMEM208, LRATD2, KRT10, RNASE1, HNRNPF, RPL21, SRP14, B2M, STRIP2, SEC14L1, SEC61G, NOP10, CXXC5, PPDPF, USE1, BEX4, TCEA1, IFITM3, ANXA1, PLAAT3, ATP5PD, C11orf58, BRK1, PGAM1, ZBED11, ATP1B1, HSPD1, COX7B, SERPINE3, ENO1, NDUFA13
